Paper: PMC5836539 (part 7 of 13)
Source: Rummagene, which extracts columns of genes from supplementary tables. Genes are given as human symbols even where the study used another organism, and not in the table's order.

Column: MSB-14-e7858-s005.xlsx-28_BRAFi_Hsp90ivsCTL-Gene_names
Caption: ~7,000 proteins and ~15,500 phosphosites with a localization probability > 0.75 (Dataset EV2 and **EV3**)  Dataset EV3  Click here for additional data file
Genes (897): AAK1, ABCC4, ABCC5, ABCF1, ABLIM3, ACACA, ACAP2, ACIN1, ACLY, ACSS2, ACTL6A, ADD1, ADD3, ADGRG1, ADNP, AEBP2, AFDN, AFF4, AGFG1, AGTRAP, AHNAK, AKAP11, AKAP12, AKAP13, AKAP8, AKAP8L, AKT1, AKT1S1, ALDOA, ALKBH5, ALS2, AMPD2, ANAPC4, ANK2, ANKRD11, ANKRD13D, ANKRD17, ANKS1A, ANXA1, AP3B1, AP3D1, APC, ARFGAP1, ARFGAP2, ARFGAP3, ARFGEF1, ARFGEF2, ARHGAP17, ARHGAP21, ARHGAP5, ARHGEF11, ARHGEF17, ARHGEF2, ARHGEF35, ARHGEF40, ARHGEF5, ARID1A, ARK2N, ARPC1B, ARRB1, ASAP1, ASAP2, ASPSCR1, ATG2B, ATG4B, ATL1, ATP10A, ATP11C, ATP1A1, ATP2A2, ATP2B4, ATP7A, ATRX, ATXN2, ATXN2L, BACC1, BAD, BAG3, BAG6, BAIAP2L1, BAIAP2L2, BAP1, BAZ1B, BAZ2A, BBLN, BCL2L13, BCL7B, BCL7C, BCL9, BCL9L, BCLAF1, BCR, BDP1, BIRC6, BIRC7, BMS1, BNC2, BRAP, BRD8, BSDC1, C17orf75, C1QBP, C2CD2, C2CD5, CAD, CALU, CAMK2D, CAMK4, CAMSAP1, CAMSAP2, CANX, CAPRIN2, CARHSP1, CARMIL1, CASC3, CAV1, CCDC6, CCDC86, CCDC88A, CCDC9, CD2AP, CDC42BPA, CDC42BPB, CDC42EP4, CDK12, CDK13, CDK16, CDKN1B, CDS2, CENPB, CENPU, CEP170, CEP170B, CEP192, CEP250, CEP43, CEP68, CFL1, CHAMP1, CHCHD3, CHCHD6, CHD1, CHD3, CHD7, CHD8, CHD9, CHEK2, CHMP2B, CHTF18, CIC, CLASP1, CLASP2, CLINT1, CLIP1, CLIP4, CLN3, CLTA, CNKSR3, CNNM3, CNOT12, CNOT4, COBLL1, COIL, COPA, COPB2, COPS3, CPSF1, CTNNB1, CTPS1, CTTN, CTTNBP2, CUL4A, CWF19L2, DAB2, DAGLB, DBN1, DBNL, DCP1A, DDX21, DDX24, DDX42, DDX51, DDX59, DENND4A, DENND4C, DFFA, DGCR8, DHX16, DIDO1, DKC1, DLG1, DLGAP4, DMXL1, DNAH5, DNAJC2, DNM1L, DNMT3A, DNPH1, DNTTIP2, DOCK10, DOCK5, DOCK7, DPYSL3, DST, DSTN, DSTYK, DTX3L, DVL3, DYNC1I2, DYNC1LI1, DYNC1LI2, EAF1, EEF1B2, EEIG2, EFHD2, EFR3B, EGLN1, EHBP1, EIF2A, EIF2S2, EIF3B, EIF3G, EIF3J, EIF4B, EIF4EBP1, EIF4ENIF1, EIF4G1, EIF4G2, EIF5B, ELF1, ELL, EMD, EML3, EML4, EP300, EPB41L1, EPB41L2, EPB41L3, EPS15, EPS15L1, EPS8, ERBB3, ERCC6L, ESF1, ESS2, ESYT2, ETS1, ETV6, EVI5, EXOC6, F11R, FAM117B, FAM219A, FAM53B, FAM53C, FANCD2, FASN, FBXW8, FCHO2, FHIP2B, FIP1L1, FKBP15, FKBP1A, FLCN, FLII, FLNA, FLNB, FMN1, FMN2, FNBP1L, FNDC3B, FOXK1, FOXK2, FRMD4A, FTSJ3, FUBP1, FXR2, FYRD1, FYTTD1, GAB1, GAREM1, GARRE1, GAS2L1, GAS7, GATAD2B, GBF1, GCFC2, GIGYF2, GIT1, GOLGA5, GPHN, GPKOW, GTF2F1, GTF3C3, GTF3C4, GTPBP1, GYPC, GYS1, GZF1, H1-3, HCFC1, HDAC2, HDAC5, HDGFL2, HEATR6, HERC2, HIP1, HIRIP3, HLA-A, HMGA1, HNRNPA1, HNRNPK, HNRNPM, HNRNPU, HOXB6, HSF1, HSP90AA1, HSPB1, HTATSF1, HTT, HUWE1, IFNAR2, IFT43, IGF2BP2, IGF2R, IL16, IL1RAP, INF2, INTS10, IQCB1, IQGAP1, IRF2BP1, IRF2BP2, IRF2BPL, IRS2, ITFG2, ITPKB, ITPR3, ITPRID2, ITSN1, ITSN2, IWS1, JAKMIP2, JOSD1, JPH1, JPT1, KANK1, KANK2, KANSL1, KCNAB2, KDM5A, KHSRP, KIAA0319L, KIF16B, KIF1B, KIF21A, KIF23, KIFAP3, KIRREL1, KMT2A, KMT2D, KPNA3, KRI1, KTN1, L1CAM, LAMTOR1, LARP1, LARP1B, LGALS1, LIG1, LIMA1, LIMCH1, LMF2, LMNA, LMO7, LRMDA, LRRFIP1, LSM14A, LUC7L3, LYN, LZTS1, M6PR, MACF1, MAGEA4, MAP1A, MAP1B, MAP1S, MAP2, MAP3K11, MAP3K2, MAP3K7, MAP4, MAP4K5, MAP7D1, MAP9, MAPK1IP1L, MARCKS, MARCKSL1, MARF1, MARK3, MAST2, MAST4, MATR3, MAVS, MBP, MCAM, MCM2, MCRS1, MDC1, MDH1, MDN1, MECP2, MED24, MEF2A, MEF2D, METTL22, MEX3C, MFF, MGRN1, MIA3, MIB2, MICAL1, MICAL3, MICALL1, MIEF1, MIGA2, MINK1, MITF, MLANA, MLF2, MLPH, MLXIP, MME, MORC2, MPDZ, MPHOSPH10, MPRIP, MPZL1, MREG, MSH6, MTCH1, MTFR1L, MTMR3, MTMR9, MTOR, MTSS2, MVP, MXRA7, MYBBP1A, MYCBP2, MYH14, MYO18A, MYO1C, MYO9B, MYSM1, NAB2, NAGK, NAP1L1, NAP1L4, NAV3, NBN, NCAM1, NCAPG, NCBP1, NCKAP5L, NCOA2, NCOA3, NCOA7, NCOR1, NCOR2, NDRG2, NEDD1, NEDD4L, NELFE, NF1, NFIC, NFIX, NFRKB, NHSL1, NHSL3, NIBAN1, NIBAN2, NOB1, NOP2, NOP56, NOP58, NPM1, NRBF2, NSL1, NSRP1, NUCKS1, NUCLEOLIN, NUFIP2, NUP214, NUP35, NUP42, NUP50, NUP88, NUP98, OGFR, OR4Q2, OSBP, OSBPL11, OSBPL3, OSTM1, OTUD3, OTUD4, OXR1, PABIR2, PACS2, PACSIN3, PAGR1, PAK1, PALM2AKAP2, PARD3, PATL1, PCDHGC3, PCF11, PCM1, PCNT, PCYT1A, PDIA6, PDLIM4, PDXDC1, PEAK1, PEBP1, PFKP, PFN1, PGM3, PGRMC1, PHC3, PHIP, PHRF1, PI4K2A, PI4KB, PIK3C3, PITPNC1, PITPNM2, PJA1, PJA2, PKM, PKP4, PLEC, PLEKHA2, PLEKHA4, PLEKHA7, PLEKHF1, PLEKHG3, PLXNB2, PLXNC1, PNKP, PNN, POLR2A, PPA2, PPFIA1, PPFIBP1, PPFIBP2, PPM1G, PPM1H, PPP1R10, PPP1R12A, PPP1R13B, PPP1R18, PPP1R3D, PPP4R2, PRAG1, PRDM2, PRICKLE2, PRIMPOL, PRKAB1, PRKAR1A, PRKAR1B, PRKAR2A, PRKD1, PRKD3, PRKDC, PRP4K, PRPF38A, PRRC2A, PRRC2B, PRRC2C, PSEN2, PSIP1, PSMC3, PSMD2, PTDSS1, PTMA, PTPN1, PTPN14, PUM2, PURB, PUS7, PWP1, PXN, RAB11FIP5, RAB12, RAB14, RAB34, RAB3GAP1, RABEP1, RABGAP1, RABL6, RAD18, RAD23B, RAD50, RALBP1, RALGPS2, RANBP10, RANBP2, RANBP3, RAP1GAP, RAPGEF1, RAPH1, RASSF8, RB1, RB1CC1, RBL2, RBM12B, RBM15, RBM15B, RBM25, RBM33, RBM39, RBM5, RBM6, RBM8A, RBMX, RELCH, REPS1, RER1, RERE, RETREG3, REXO1, RGL3, RICTOR, RIF1, RIPOR1, RNF123, RNF213, RO60, ROBO1, RPAP3, RPLP2, RPP30, RPRD1A, RPRD2, RPS6KA1, RPS6KC1, RPTOR, RRBP1, RREB1, RRP1B, RSF1, RSRC2, RTN3, RTN4, RUFY3, RYBP, SACK1H, SAFB, SAMD1, SARS2, SASH1, SCAF11, SCAP, SCARF2, SCFD1, SCRIB, SDAD1, SEC16A, SEC22B, SEC23IP, SEC31A, SENP3, SERBP1, SERINC1, SETX, SF3B1, SF3B2, SH2B1, SH2B3, SH3BP5L, SH3KBP1, SHTN1, SIPA1L1, SIPA1L2, SLC16A1, SLC1A4, SLC20A1, SLC23A2, SLC26A2, SLC27A3, SLC2A13, SLC35B2, SLC4A2, SLC4A7, SLC7A6OS, SLC9A1, SLK, SLTM, SMARCAD1, SMARCC1, SMARCC2, SMC4, SMN1, SNAPIN, SNRNP70, SNTB1, SNTB2, SNX27, SON, SORBS1, SORBS3, SOWAHC, SOX10, SOX13, SOX6, SP100, SPAG9, SPAST, SPEN, SPG21, SPR, SPRED2, SPRY4, SPTBN1, SQSTM1, SRPK2, SRRM1, SRRM2, SRRT, SRSF11, SRSF6, SSH2, STAT1, STAU1, STIM1, STIM2, STIP1, STK10, STRIP1, STRN3, STT3B, STUB1, STX7, SUCO, SUPT16H, SVIL, SYNE2, SYNJ1, SYNM, SYNRG, SYTL2, SZRD1, TACC2, TAF7, TAGLN2, TANC1, TAOK3, TARS1, TBC1D10B, TBC1D14, TBC1D22A, TBC1D4, TBC1D5, TBC1D9B, TCF20, TCOF1, TCP1, TEPSIN, TERF2, TERF2IP, TESK2, TFAP4, TFDP1, THRAP3, TJAP1, TJP1, TJP2, TK1, TLE1, TLN1, TLN2, TMCC1, TMEM131, TMEM179B, TMEM209, TMEM51, TNIK, TNPO2, TNRC6A, TNRC6B, TNS1, TNS2, TNS3, TOE1, TOM1, TOM1L1, TOMM20, TOMM22, TOP2A, TOP2B, TOR1AIP1, TP53BP1, TP53BP2, TPD52L2, TPI1, TPRN, TRA2A, TRA2B, TRAFD1, TRAK1, TRAPPC12, TRAPPC8, TRAPPC9, TRIM2, TRIM25, TRIM3, TRIM37, TRIM56, TRMT1, TRPT1, TRPV2, TSC22D2, TSC22D4, TSLIG2, TTYH2, TXNRD3, UBA1, UBAP2L, UBE4B, UBN1, UBR4, UBR5, UCKL1, UFD1, ULK1, UPF2, URI1, USP13, USP15, USP16, USP24, USP39, USP6NL, USP7, UTP18, VAMP8, VAPB, VCL, VCPIP1, VIM, VIRMA, VPS13D, WAPL, WASHC2C, WBP11, WDR33, WDR44, WDR75, WRAP53, XPO6, XRCC1, XRCC6, YAP1, YBX1, YEATS2, ZBTB21, ZBTB7A, ZC3H11A, ZC3H13, ZC3H14, ZC3H18, ZC3H4, ZC3HAV1, ZC3HC1, ZCCHC8, ZDHHC18, ZDHHC5, ZEB2, ZFC3H1, ZFP91, ZFR, ZKSCAN8, ZMYM4, ZNF106, ZNF148, ZNF516, ZNF608, ZNF609, ZNF638, ZNF655, ZNF768, ZNHIT3, ZRANB2, ZSCAN29, ZYX

Column: MSB-14-e7858-s005.xlsx-28_BRAFi_Hsp90ivsCTL-Gene_names_1
Caption: ~7,000 proteins and ~15,500 phosphosites with a localization probability > 0.75 (Dataset EV2 and **EV3**)  Dataset EV3  Click here for additional data file
Genes (919): AAK1, ABCC4, ABCC5, ABCF1, ABLIM3, ACACA, ACAP2, ACIN1, ACLY, ACSS2, ACTL6A, ADD1, ADD3, ADGRG1, ADNP, AEBP2, AFDN, AFF4, AGFG1, AGTRAP, AHNAK, AKAP11, AKAP12, AKAP13, AKAP8, AKAP8L, AKT1, AKT1S1, ALDOA, ALKBH5, ALS2, AMPD2, ANAPC4, ANK2, ANKRD11, ANKRD13D, ANKRD17, ANKS1A, ANXA1, ANXA2, AP3B1, AP3D1, APC, ARFGAP1, ARFGAP2, ARFGAP3, ARFGEF1, ARFGEF2, ARHGAP17, ARHGAP21, ARHGAP5, ARHGEF11, ARHGEF17, ARHGEF2, ARHGEF35, ARHGEF40, ARHGEF5, ARHGEF7, ARID1A, ARK2N, ARPC1B, ARRB1, ASAP1, ASAP2, ASPSCR1, ATG2B, ATG4B, ATL1, ATP10A, ATP11C, ATP1A1, ATP2A2, ATP2B4, ATP7A, ATRX, ATXN2, ATXN2L, BACC1, BAD, BAG3, BAG6, BAIAP2L1, BAIAP2L2, BAP1, BAZ1B, BAZ2A, BBLN, BCL2L13, BCL7B, BCL7C, BCL9, BCL9L, BCLAF1, BCR, BDP1, BIRC6, BIRC7, BMS1, BNC2, BRAP, BRD8, BSDC1, C17orf75, C1QBP, C2CD2, C2CD5, CAD, CALU, CAMK2D, CAMK4, CAMSAP1, CAMSAP2, CANX, CAPRIN2, CARHSP1, CARMIL1, CASC3, CAV1, CCDC6, CCDC86, CCDC88A, CCDC9, CD2AP, CDC42BPA, CDC42BPB, CDC42EP4, CDK11B, CDK12, CDK13, CDK16, CDKN1B, CDS2, CENPB, CENPU, CEP170, CEP170B, CEP192, CEP250, CEP43, CEP68, CFL1, CHAMP1, CHCHD3, CHCHD6, CHD1, CHD3, CHD7, CHD8, CHD9, CHEK2, CHMP2B, CHTF18, CIC, CLASP1, CLASP2, CLINT1, CLIP1, CLIP4, CLN3, CLTA, CNKSR3, CNNM3, CNOT12, CNOT4, COBLL1, COIL, COPA, COPB2, COPS3, CPSF1, CTNNB1, CTPS1, CTTN, CTTNBP2, CUL4A, CWF19L2, DAB2, DAGLB, DBN1, DBNL, DCP1A, DDX21, DDX24, DDX42, DDX51, DDX59, DENND4A, DENND4C, DFFA, DGCR8, DHX16, DIDO1, DKC1, DLG1, DLGAP4, DMXL1, DNAH5, DNAJC2, DNM1L, DNMT3A, DNPH1, DNTTIP2, DOCK10, DOCK5, DOCK7, DPYSL3, DST, DSTN, DSTYK, DTX3L, DVL3, DYNC1I2, DYNC1LI1, DYNC1LI2, EAF1, EEF1B2, EEIG2, EFHD2, EFR3B, EGLN1, EHBP1, EIF2A, EIF2S2, EIF3B, EIF3G, EIF3J, EIF4B, EIF4EBP1, EIF4ENIF1, EIF4G1, EIF4G2, EIF5B, ELF1, ELL, EMD, EML3, EML4, EP300, EPB41L1, EPB41L2, EPB41L3, EPS15, EPS15L1, EPS8, ERBB3, ERCC6L, ESF1, ESS2, ESYT2, ETS1, ETV6, EVI5, EXOC6, F11R, FAM117B, FAM219A, FAM53B, FAM53C, FANCD2, FASN, FBXW8, FCHO2, FHIP2B, FIP1L1, FKBP15, FKBP1A, FLCN, FLII, FLNA, FLNB, FMN1, FMN2, FNBP1L, FNDC3B, FOXK1, FOXK2, FRMD4A, FTSJ3, FUBP1, FXR2, FYRD1, FYTTD1, GAB1, GAREM1, GARRE1, GAS2L1, GAS7, GATAD2B, GBF1, GCFC2, GIGYF2, GIT1, GOLGA5, GPHN, GPKOW, GSK3A, GTF2F1, GTF3C3, GTF3C4, GTPBP1, GYPC, GYS1, GZF1, H1-3, HCFC1, HDAC2, HDAC5, HDGFL2, HEATR6, HERC2, HIP1, HIRIP3, HLA-A, HMGA1, HNRNPA1, HNRNPH1, HNRNPK, HNRNPM, HNRNPU, HOXB6, HSF1, HSP90AA1, HSP90AB1, HSPA1B, HSPB1, HTATSF1, HTT, HUWE1, IFNAR2, IFT43, IGF2BP2, IGF2R, IL16, IL1RAP, INF2, INTS10, IQCB1, IQGAP1, IRF2BP1, IRF2BP2, IRF2BPL, IRS2, ITFG2, ITPKB, ITPR3, ITPRID2, ITSN1, ITSN2, IWS1, JAKMIP2, JOSD1, JPH1, JPT1, KANK1, KANK2, KANSL1, KCNAB2, KDM5A, KHSRP, KIAA0319L, KIF16B, KIF1B, KIF21A, KIF23, KIFAP3, KIRREL1, KMT2A, KMT2D, KPNA3, KRI1, KTN1, L1CAM, LAMTOR1, LARP1, LARP1B, LGALS1, LIG1, LIMA1, LIMCH1, LMF2, LMNA, LMNB1, LMO7, LRMDA, LRRFIP1, LSM14A, LUC7L3, LYN, LZTS1, M6PR, MACF1, MAGEA4, MAP1A, MAP1B, MAP1S, MAP2, MAP3K11, MAP3K2, MAP3K7, MAP4, MAP4K5, MAP7D1, MAP9, MAPK1IP1L, MARCKS, MARCKSL1, MARF1, MARK3, MAST2, MAST4, MATR3, MAVS, MBP, MCAM, MCM2, MCRS1, MDC1, MDH1, MDN1, MECP2, MED24, MEF2A, MEF2D, METTL22, MEX3C, MFF, MGRN1, MIA3, MIB2, MICAL1, MICAL3, MICALL1, MIEF1, MIGA2, MINK1, MITF, MLANA, MLF2, MLPH, MLXIP, MME, MORC2, MPDZ, MPHOSPH10, MPRIP, MPZL1, MREG, MSH6, MTCH1, MTFR1L, MTMR3, MTMR9, MTOR, MTSS2, MVP, MXRA7, MYBBP1A, MYCBP2, MYH14, MYO18A, MYO1C, MYO9B, MYSM1, NAB2, NAGK, NAP1L1, NAP1L4, NAV3, NBN, NCAM1, NCAPG, NCBP1, NCKAP5L, NCOA2, NCOA3, NCOA7, NCOR1, NCOR2, NDRG2, NEDD1, NEDD4L, NELFE, NF1, NFIC, NFIX, NFRKB, NHSL1, NHSL3, NIBAN1, NIBAN2, NOB1, NOP2, NOP56, NOP58, NPM1, NRBF2, NSL1, NSRP1, NUCKS1, NUCLEOLIN, NUFIP2, NUP214, NUP35, NUP42, NUP50, NUP88, NUP98, OGFR, OR4Q2, OSBP, OSBPL11, OSBPL3, OSTM1, OTUD3, OTUD4, OXR1, PABIR2, PACS2, PACSIN3, PAGR1, PAK1, PALM2AKAP2, PARD3, PATL1, PCDHGC3, PCF11, PCM1, PCNT, PCYT1A, PDHA1, PDIA6, PDLIM4, PDPK1, PDXDC1, PEAK1, PEBP1, PFKP, PFN1, PGM3, PGRMC1, PHC3, PHIP, PHRF1, PI4K2A, PI4KB, PIK3C3, PITPNC1, PITPNM2, PJA1, PJA2, PKM, PKP4, PLEC, PLEKHA2, PLEKHA4, PLEKHA7, PLEKHF1, PLEKHG3, PLXNB2, PLXNC1, PNKP, PNN, POLR2A, PPA2, PPFIA1, PPFIBP1, PPFIBP2, PPM1G, PPM1H, PPP1R10, PPP1R12A, PPP1R13B, PPP1R18, PPP1R3D, PPP4R2, PRAG1, PRDM2, PRICKLE2, PRIMPOL, PRKAB1, PRKAR1A, PRKAR1B, PRKAR2A, PRKCB, PRKD1, PRKD3, PRKDC, PRP4K, PRPF38A, PRRC2A, PRRC2B, PRRC2C, PSEN2, PSIP1, PSMC3, PSMD2, PTDSS1, PTMA, PTPN1, PTPN14, PUM2, PURB, PUS7, PWP1, PXN, RAB11FIP5, RAB12, RAB14, RAB34, RAB3GAP1, RABEP1, RABGAP1, RABL6, RAD18, RAD23B, RAD50, RALBP1, RALGPS2, RANBP10, RANBP2, RANBP3, RAP1GAP, RAPGEF1, RAPH1, RASSF8, RB1, RB1CC1, RBL2, RBM12B, RBM15, RBM15B, RBM25, RBM33, RBM39, RBM5, RBM6, RBM8A, RBMX, RCAN3, RELCH, REPS1, RER1, RERE, RETREG3, REXO1, RGL3, RGPD1, RGPD4, RICTOR, RIF1, RIPOR1, RNF123, RNF213, RO60, ROBO1, RPAP3, RPLP2, RPP30, RPRD1A, RPRD2, RPS27A, RPS6KA1, RPS6KA3, RPS6KC1, RPTOR, RRBP1, RREB1, RRP1B, RSF1, RSRC2, RTN3, RTN4, RUFY3, RYBP, SACK1H, SAFB, SAMD1, SARS2, SASH1, SCAF11, SCAP, SCARF2, SCFD1, SCRIB, SDAD1, SEC16A, SEC22B, SEC23IP, SEC31A, SENP3, SEPTIN5, SEPTIN9, SERBP1, SERINC1, SETX, SF3B1, SF3B2, SH2B1, SH2B3, SH3BP5L, SH3KBP1, SHTN1, SIPA1L1, SIPA1L2, SLC16A1, SLC1A4, SLC20A1, SLC23A2, SLC26A2, SLC27A3, SLC2A13, SLC35B2, SLC4A2, SLC4A7, SLC7A6OS, SLC9A1, SLK, SLTM, SMARCAD1, SMARCC1, SMARCC2, SMC4, SMN1, SNAPIN, SNRNP70, SNTB1, SNTB2, SNX27, SON, SORBS1, SORBS3, SOWAHC, SOX10, SOX13, SOX6, SP100, SPAG9, SPAST, SPEN, SPG21, SPR, SPRED2, SPRR2D, SPRY4, SPTBN1, SQSTM1, SRPK2, SRRM1, SRRM2, SRRT, SRSF11, SRSF6, SSH2, ST13, STAT1, STAU1, STIM1, STIM2, STIP1, STK10, STMN1, STRIP1, STRN3, STT3B, STUB1, STX7, SUCO, SUPT16H, SVIL, SYNE2, SYNJ1, SYNM, SYNRG, SYTL2, SZRD1, TACC2, TAF7, TAGLN2, TANC1, TAOK3, TARS1, TBC1D10B, TBC1D14, TBC1D22A, TBC1D4, TBC1D5, TBC1D9B, TCF20, TCOF1, TCP1, TEPSIN, TERF2, TERF2IP, TESK2, TFAP4, TFDP1, THRAP3, TJAP1, TJP1, TJP2, TK1, TLE1, TLN1, TLN2, TMCC1, TMCC2, TMEM131, TMEM179B, TMEM209, TMEM51, TNIK, TNPO2, TNRC6A, TNRC6B, TNS1, TNS2, TNS3, TOE1, TOM1, TOM1L1, TOMM20, TOMM22, TOP2A, TOP2B, TOR1AIP1, TP53BP1, TP53BP2, TPD52L2, TPI1, TPRN, TRA2A, TRA2B, TRAFD1, TRAK1, TRAPPC12, TRAPPC8, TRAPPC9, TRIM2, TRIM25, TRIM3, TRIM37, TRIM56, TRMT1, TRPT1, TRPV2, TSC22D2, TSC22D4, TSLIG2, TTYH2, TXNRD3, UBA1, UBAP2L, UBE4B, UBN1, UBR4, UBR5, UCKL1, UFD1, ULK1, UPF2, URI1, USP13, USP15, USP16, USP24, USP39, USP6NL, USP7, UTP18, VAMP8, VAPB, VCL, VCPIP1, VIM, VIRMA, VPS13D, WAPL, WASHC2C, WBP11, WDR33, WDR44, WDR75, WRAP53, XPO6, XRCC1, XRCC6, YAP1, YBX1, YEATS2, ZBTB21, ZBTB7A, ZC3H11A, ZC3H13, ZC3H14, ZC3H18, ZC3H4, ZC3HAV1, ZC3HC1, ZCCHC8, ZDHHC18, ZDHHC5, ZEB2, ZFC3H1, ZFP91, ZFR, ZKSCAN8, ZMYM4, ZNF106, ZNF148, ZNF516, ZNF608, ZNF609, ZNF638, ZNF655, ZNF768, ZNHIT3, ZRANB2, ZSCAN29, ZYX

Column: MSB-14-e7858-s005.xlsx-24_BRAFi_Hsp90ivsCTL-Gene_names
Caption: ~7,000 proteins and ~15,500 phosphosites with a localization probability > 0.75 (Dataset EV2 and **EV3**)  Dataset EV3  Click here for additional data file
Genes (945): AAK1, ABCC1, ABCF1, ABI1, ABI2, ABL2, ACAP2, ACIN1, ACLY, ADAM17, ADD1, ADD3, AFAP1, AFDN, AHNAK, AHNAK2, AKAP11, AKAP12, AKT1, ALDOA, ALKBH5, AMPD2, ANKLE2, ANKRD11, ANKRD17, ANKS1A, ANXA1, AP3B1, AP3B2, APBB2, APP, ARAP1, ARAP3, ARFGAP1, ARFGAP2, ARFGEF1, ARFGEF2, ARHGAP21, ARHGAP35, ARHGAP39, ARHGAP5, ARHGEF12, ARHGEF17, ARHGEF2, ARHGEF40, ARHGEF5, ARID1A, ARID5B, ARK2N, ARL6IP4, ARL6IP6, ARMC10, ARMCX3, ARPC1B, ARRB1, ASAP1, ASAP2, ASMTL, ATF2, ATF7IP, ATG9A, ATN1, ATP1A1, ATRX, BACC1, BAD, BAG3, BAIAP2L1, BAZ1B, BBX, BCL7C, BCL9L, BCLAF1, BCOR, BET1, BET1L, BIRC6, BLOC1S3, BLVRA, BMI1, BNIP3L, BOD1L1, BRAF, BRD3, BRD8, BUD13, C17orf75, C1orf198, C1orf21, C1orf52, C2CD2L, C2CD5, CAD, CALR, CALU, CAMK2D, CAMSAP2, CANX, CAPZB, CARHSP1, CARMIL1, CASC3, CASP8AP2, CAV1, CAVIN1, CAVIN3, CBARP, CCAR2, CCDC6, CCDC86, CCNY, CCNYL1, CD44, CD99L2, CDC23, CDC25B, CDC26, CDC37, CDC42BPA, CDC42BPB, CDC42EP3, CDC42EP4, CDC5L, CDH6, CDK11B, CDK12, CDK13, CDK14, CDK16, CDS2, CDV3, CENPA, CENPC, CEP170, CEP43, CEP68, CFL1, CFL2, CGN, CHAF1B, CHAMP1, CHD4, CHD7, CHMP2B, CHMP4B, CHMP5, CHTF18, CIITA, CIRBP, CLASP2, CLCC1, CLIC4, CLINT1, CLIP1, CLN3, CLTA, CNN3, CNNM4, CNOT11, CNOT12, CNOT4, CNP, COASY, COPA, CPEB4, CRTC3, CTNNA3, CTNNB1, CTNNBL1, CTNND1, CTPS1, CTR9, CTTN, CUL4A, CUX1, CYBRD1, DAG1, DBN1, DBNL, DCLK1, DCP1A, DDX1, DDX10, DDX21, DDX24, DDX3X, DDX55, DENND1A, DENND4A, DENND4C, DENND5B, DEPDC7, DGCR8, DHX16, DHX30, DIAPH1, DIDO1, DIXDC1, DKC1, DLC1, DLG1, DMD, DMXL1, DNAAF6, DNAJB6, DNAJC2, DNAJC21, DNAJC5, DOCK10, DOCK5, DOCK6, DOCK7, DPF2, DPYSL3, DSTN, DUT, DVL3, DYNC1I1, DYNC1I2, DYNC1LI1, DYNC1LI2, EAF1, EDC4, EEF1B2, EEF2K, EEIG2, EFR3A, EFTUD2, EGFR, EHBP1, EHBP1L1, EHD2, EI24, EIF1, EIF2S2, EIF3G, EIF3H, EIF3J, EIF4B, EIF4EBP1, EIF4EBP2, EIF4G1, EIF4G2, EIF4G3, EIF5B, ELF1, ELL, EMD, EML3, EML4, EMSY, ENAH, ENSA, EPB41L2, EPHA2, EPN1, EPN2, EPRS1, EPS15, EPS15L1, EPS8, ERCC5, ERICH1, ESF1, ESS2, ETV6, EXOC8, F11R, FAM110B, FAM114A1, FAM171B, FAM174C, FAM234A, FAM234B, FAM53B, FAM53C, FARP1, FASN, FERMT2, FHDC1, FKBP15, FKBP4, FLCN, FLII, FLNA, FLNC, FMNL2, FMNL3, FNBP4, FOXJ2, FOXK1, FOXO3, FRMD3, FRMD6, FUNDC2, FXR2, FYN, FYTTD1, G3BP2, GAPDH, GAPVD1, GATAD2B, GBF1, GEMIN5, GGT7, GIGYF1, GIT1, GLCCI1, GLCE, GNG12, GOLGA4, GOLM1, GPATCH8, GRAMD2B, GTF2H1, GTF2I, GTF3C1, GTPBP1, GYPC, H1-3, H1-5, HABP4, HCFC1, HDAC1, HDAC2, HDAC5, HDGFL2, HEATR1, HECTD4, HIRIP3, HIVEP3, HJURP, HLA-A, HMGA1, HMGN1, HNRNPA1, HNRNPA2B1, HNRNPK, HNRNPLL, HNRNPM, HNRNPU, HNRNPUL2, HP1BP3, HS1BP3, HSP90AA1, HSP90B1, HSPA4, HSPA5, HSPB1, HSPD1, HTATSF1, HTT, HUWE1, IBTK, ICE1, IFI16, IFT43, IGF2BP2, IGF2R, IL1RAP, ILF3, ILKAP, INCENP, INF2, INPP5F, IQSEC1, IRF2BPL, IRF3, IRS1, IRS2, ITGB1, ITGB1BP1, ITPR3, ITPRID2, ITSN1, ITSN2, IWS1, JMY, JPT1, JUN, KANK2, KASH5, KAT7, KATNA1, KCTD12, KDM4A, KIAA1143, KIAA1671, KIDINS220, KIF16B, KIF1B, KLC2, KLHDC4, KMT2A, KMT2D, KRCC1, KRI1, KTN1, L1CAM, LAMB1, LARP1, LARP7, LASP1, LEMD2, LEO1, LIG1, LIMA1, LIMCH1, LIMD1, LMNA, LMNB1, LMO7, LMTK2, LRBA, LSM14A, MACIR, MAML2, MAP1A, MAP1B, MAP2, MAP3K2, MAP3K4, MAP4, MAP4K4, MAP7D1, MAPK1IP1L, MAPK6, MARCKS, MARCKSL1, MAST4, MATR3, MAVS, MBD3, MCM2, MDFIC, MDN1, MED1, MED24, MEPCE, MFAP1, MFF, MFSD6, MIA3, MICAL3, MICALL2, MIGA2, MINK1, MKI67, MLF2, MLLT11, MMGT1, MORC2, MPHOSPH8, MPRIP, MREG, MRGBP, MSH6, MTFR1, MTFR1L, MTPN, MTX3, MUS81, MVB12A, MYCBP2, MYH9, MYO18A, MYO5A, MYO9A, MYO9B, MYOF, MYSM1, NAB2, NADK, NAF1, NAGK, NAP1L1, NAP1L4, NAV1, NAV3, NBN, NBR1, NCAPG, NCBP1, NCK1, NCOA7, NCOR2, NDRG1, NDRG2, NEDD4L, NEFL, NEK1, NELFA, NELFB, NELFE, NES, NF1, NF2, NFATC2, NFIC, NFIX, NFRKB, NIBAN1, NIBAN2, NIPBL, NKAP, NMT1, NOL4L, NOLC1, NONO, NOP58, NPAT, NPM1, NR3C1, NRBP1, NSF, NSFL1C, NSL1, NSRP1, NSUN2, NUCKS1, NUCLEOLIN, NUFIP2, NUMA1, NUP107, NUP205, NUP98, OARD1, OCIAD1, OGA, OGFR, OSBP, OSBPL3, OSTF1, OSTM1, OTUD4, OTUD7B, OXR1, PA2G4, PABIR2, PAGR1, PAICS, PAK2, PAK4, PALM2AKAP2, PAM, PAN3, PANK2, PARD3B, PARN, PAXX, PCBP1, PCDH1, PCM1, PCNP, PCYT1A, PDCD4, PDE1C, PDHA1, PDIA6, PDLIM4, PDS5B, PDZRN3, PEA15, PEBP1, PEX1, PGRMC1, PGRMC2, PHACTR4, PHF14, PHF2, PHF3, PHF8, PHIP, PHLDB1, PHLDB2, PHRF1, PI4K2A, PIEZO1, PIK3C3, PIKFYVE, PITPNM2, PJA2, PKM, PKN1, PKP2, PKP4, PLCB3, PLEC, PLEKHA2, PLEKHA4, PLEKHG1, PLIN3, PML, PNKP, PNN, PNPLA2, POLDIP2, POLR2A, PPAN, PPFIA1, PPFIBP1, PPHLN1, PPP1R12A, PPP1R18, PPP1R7, PPP1R9B, PPP2R5D, PPP4R3A, PPP6R2, PPP6R3, PRAG1, PRKAB1, PRKAR2A, PRKCA, PRKD1, PRP4K, PRPF3, PRPF38A, PRPF40A, PRPSAP2, PRR12, PRRC2A, PRRC2B, PRRC2C, PSEN2, PSIP1, PTK2, PTMA, PTMS, PTPN12, PTPN14, PUM2, PURB, PWP1, PXN, RAB34, RABEP1, RABL6, RAD23B, RAD50, RAI1, RAI14, RALBP1, RALGAPA1, RALGAPA2, RALGPS2, RALY, RANBP1, RANBP10, RANBP2, RANBP3, RAPH1, RAVER1, RBM10, RBM15B, RBM23, RBM25, RBM39, RBM6, RCN1, RCN2, REEP4, RELCH, REM1, REPIN1, REPS1, REPS2, RETREG2, RETREG3, RFC1, RIC8A, RIPK2, RNF213, RNF31, ROCK1, RPL23A, RPL30, RPLP2, RPRD1A, RPRD2, RPS17, RPS27, RPS3A, RPS6, RPS6KA1, RPS6KA3, RPS8, RPTOR, RRAS2, RRBP1, RRM2, RRP1B, RSF1, RSL1D1, RSRC2, RTN3, RTN4, SACK1H, SAFB2, SAMD4A, SAMHD1, SART3, SASH1, SBNO1, SCAF1, SCAF11, SCAMP1, SCAMP3, SCAMP4, SCARF2, SCRIB, SDCBP, SDF4, SEC16A, SEC22B, SEC61B, SENP3, SERBP1, SERPINH1, SETX, SF1, SF3B1, SF3B2, SH3KBP1, SH3PXD2A, SHROOM2, SHTN1, SIN3A, SIPA1, SIPA1L1, SIPA1L2, SIPA1L3, SLC12A4, SLC23A2, SLC4A1AP, SLC6A15, SLC7A11, SLC7A5, SLC7A6OS, SLC9A1, SLTM, SMARCA4, SMARCA5, SMARCC1, SMARCC2, SMC3, SMC4, SMC5, SMG9, SMN1, SND1, SNIP1, SNRNP27, SNRNP70, SNTB1, SNTB2, SNX1, SNX14, SNX5, SON, SORBS1, SORBS2, SORBS3, SORT1, SOS1, SOX6, SP100, SP3, SPATS2L, SPRED1, SPRED2, SPTBN1, SRFBP1, SRPK2, SRPRA, SRRM1, SRRM2, SRRT, SRSF6, SRSF7, SRSF9, SSX2IP, STARD13, STAT3, STIM1, STIM2, STK10, STK24, STMN3, STOML2, STRA6, STRIP1, STUB1, STX6, STX7, STXBP1, STYX, SUB1, SUDS3, SUGP2, SVIL, SYNE2, SYNM, SYNPO, SYNPO2, SYNRG, SYPL1, TACC2, TAF12, TAF7, TAGLN2, TALDO1, TAOK1, TAOK3, TBC1D10B, TBC1D15, TBC1D4, TBC1D5, TBC1D9B, TBX2, TCEA1, TCEAL4, TCF25, TERF2IP, TFIP11, TFPI2, TGOLN2, TGS1, THRAP3, TIAM1, TJAP1, TJP1, TJP2, TK1, TKT, TLE3, TLE4, TLN1, TMCC1, TMEM230, TMEM87A, TMOD3, TMPO, TMSB4X, TMX4, TNIK, TNRC6A, TNRC6B, TNS2, TNS3, TOE1, TOMM20, TOMM22, TOP2A, TOP2B, TOR1AIP1, TP53BP1, TP53BP2, TPD52L2, TPR, TRA2A, TRAFD1, TRAPPC8, TRAPPC9, TRIM2, TRIM22, TRIM28, TRIM56, TRPS1, TRPT1, TSC22D2, TTC28, TWF1, TXLNA, UBA1, UBA6, UBAP2L, UBE3A, UBE4B, UBN1, UBN2, UBR5, UCKL1, UFD1, UGP2, UPF2, UPP1, URI1, USP10, USP32, USP39, USP47, USP8, UTP14A, VAMP5, VAPB, VCL, VCP, VCY, VDAC1, VDAC2, VIM, VPS13D, VPS26B, VSIR, WAPL, WARS1, WASHC2C, WBP11, WDR44, WDR70, WIPF1, WNK1, XRCC6, XRN2, YAP1, YBX1, YIF1A, YRDC, YTHDC1, YWHAE, YWHAZ, ZBTB21, ZBTB7A, ZC3H13, ZC3H18, ZC3H4, ZC3H6, ZC3HAV1, ZC3HC1, ZCCHC17, ZDHHC20, ZFR, ZFYVE16, ZFYVE19, ZMYM3, ZMYM4, ZNF318, ZNF446, ZNF592, ZNF609, ZNF639, ZNF768, ZRANB2, ZYX

Column: MSB-14-e7858-s005.xlsx-24_BRAFi_Hsp90ivsCTL-Gene_names_1
Caption: ~7,000 proteins and ~15,500 phosphosites with a localization probability > 0.75 (Dataset EV2 and **EV3**)  Dataset EV3  Click here for additional data file
Genes (965): AAK1, ABCC1, ABCF1, ABI1, ABI2, ABL2, ACAP2, ACIN1, ACLY, ADAM17, ADD1, ADD3, AFAP1, AFDN, AHNAK, AHNAK2, AKAP11, AKAP12, AKT1, ALDOA, ALKBH5, AMPD2, ANKLE2, ANKRD11, ANKRD17, ANKS1A, ANXA1, ANXA2, AP3B1, AP3B2, APBB2, APP, ARAP1, ARAP3, ARFGAP1, ARFGAP2, ARFGEF1, ARFGEF2, ARHGAP21, ARHGAP35, ARHGAP39, ARHGAP5, ARHGEF12, ARHGEF17, ARHGEF2, ARHGEF40, ARHGEF5, ARID1A, ARID5B, ARK2N, ARL6IP4, ARL6IP6, ARMC10, ARMCX3, ARPC1B, ARRB1, ASAP1, ASAP2, ASMTL, ATF2, ATF7IP, ATG9A, ATN1, ATP1A1, ATRX, BACC1, BAD, BAG3, BAIAP2L1, BAZ1B, BBX, BCL7C, BCL9L, BCLAF1, BCOR, BET1, BET1L, BIRC6, BLOC1S3, BLVRA, BMI1, BNIP3L, BOD1L1, BRAF, BRD3, BRD8, BUD13, C17orf75, C1orf198, C1orf21, C1orf52, C2CD2L, C2CD5, CAD, CALR, CALU, CAMK2D, CAMSAP2, CANX, CAPZB, CARHSP1, CARMIL1, CASC3, CASP8AP2, CAV1, CAVIN1, CAVIN3, CBARP, CCAR2, CCDC6, CCDC86, CCNY, CCNYL1, CD44, CD99L2, CDC23, CDC25B, CDC26, CDC37, CDC42BPA, CDC42BPB, CDC42EP3, CDC42EP4, CDC5L, CDH6, CDK11B, CDK12, CDK13, CDK14, CDK16, CDS2, CDV3, CENPA, CENPC, CEP170, CEP43, CEP68, CFL1, CFL2, CGN, CHAF1B, CHAMP1, CHD4, CHD7, CHMP2B, CHMP4B, CHMP5, CHTF18, CIITA, CIRBP, CLASP2, CLCC1, CLIC4, CLINT1, CLIP1, CLN3, CLTA, CNN3, CNNM4, CNOT11, CNOT12, CNOT4, CNP, COASY, COPA, CPEB4, CRTC3, CTNNA3, CTNNB1, CTNNBL1, CTNND1, CTPS1, CTR9, CTTN, CUL4A, CUX1, CYBRD1, DAG1, DBN1, DBNL, DCLK1, DCP1A, DDX1, DDX10, DDX21, DDX24, DDX3X, DDX55, DENND1A, DENND4A, DENND4C, DENND5B, DEPDC7, DGCR8, DHX16, DHX30, DIAPH1, DIDO1, DIXDC1, DKC1, DLC1, DLG1, DMD, DMXL1, DNAAF6, DNAJB6, DNAJC2, DNAJC21, DNAJC5, DOCK10, DOCK5, DOCK6, DOCK7, DPF2, DPYSL3, DSTN, DUT, DVL3, DYNC1I1, DYNC1I2, DYNC1LI1, DYNC1LI2, DYRK1A, EAF1, EDC4, EEF1B2, EEF2K, EEIG2, EFR3A, EFTUD2, EGFR, EHBP1, EHBP1L1, EHD2, EI24, EIF1, EIF2S2, EIF3C, EIF3G, EIF3H, EIF3J, EIF4B, EIF4EBP1, EIF4EBP2, EIF4G1, EIF4G2, EIF4G3, EIF5B, ELF1, ELL, EMD, EML3, EML4, EMSY, ENAH, ENSA, EPB41L2, EPHA2, EPN1, EPN2, EPRS1, EPS15, EPS15L1, EPS8, ERCC5, ERICH1, ESF1, ESS2, ETV6, EXOC8, F11R, FAM110B, FAM114A1, FAM120A, FAM171B, FAM174C, FAM234A, FAM234B, FAM53B, FAM53C, FARP1, FASN, FERMT2, FHDC1, FKBP15, FKBP4, FLCN, FLII, FLNA, FLNC, FMNL2, FMNL3, FNBP4, FOXJ2, FOXK1, FOXO3, FRMD3, FRMD6, FUNDC2, FXR2, FYN, FYTTD1, G3BP2, GAPDH, GAPVD1, GATAD2B, GBF1, GEMIN5, GGT7, GIGYF1, GIT1, GLCCI1, GLCE, GNG12, GOLGA4, GOLM1, GPATCH8, GRAMD2B, GTF2H1, GTF2I, GTF3C1, GTPBP1, GYPC, H1-3, H1-5, HABP4, HCFC1, HDAC1, HDAC2, HDAC5, HDGFL2, HEATR1, HECTD4, HIRIP3, HIVEP3, HJURP, HLA-A, HLA-DRB1, HMGA1, HMGN1, HNRNPA1, HNRNPA2B1, HNRNPK, HNRNPLL, HNRNPM, HNRNPU, HNRNPUL2, HP1BP3, HS1BP3, HSP90AA1, HSP90AB1, HSP90B1, HSPA1B, HSPA4, HSPA5, HSPB1, HSPD1, HTATSF1, HTT, HUWE1, IBTK, ICE1, IFI16, IFT43, IGF2BP2, IGF2R, IL1RAP, ILF3, ILKAP, INCENP, INF2, INPP5F, IQSEC1, IRF2BPL, IRF3, IRS1, IRS2, ITGB1, ITGB1BP1, ITPR3, ITPRID2, ITSN1, ITSN2, IWS1, JMY, JPT1, JUN, KANK2, KASH5, KAT7, KATNA1, KCTD12, KDM4A, KIAA1143, KIAA1671, KIDINS220, KIF16B, KIF1B, KLC2, KLHDC4, KMT2A, KMT2D, KRCC1, KRI1, KTN1, L1CAM, LAMB1, LARP1, LARP7, LASP1, LEMD2, LEO1, LIG1, LIMA1, LIMCH1, LIMD1, LMNA, LMNB1, LMO7, LMTK2, LRBA, LSM14A, MACIR, MAML2, MAP1A, MAP1B, MAP2, MAP2K2, MAP3K2, MAP3K4, MAP4, MAP4K4, MAP7D1, MAPK1IP1L, MAPK6, MARCKS, MARCKSL1, MAST4, MATR3, MAVS, MBD3, MCM2, MDFIC, MDN1, MED1, MED24, MEPCE, MFAP1, MFF, MFSD6, MIA2, MIA3, MICAL3, MICALL2, MIGA2, MINK1, MKI67, MLF2, MLLT11, MMGT1, MORC2, MPHOSPH8, MPRIP, MREG, MRGBP, MSH6, MTFR1, MTFR1L, MTPN, MTX3, MUS81, MVB12A, MYCBP2, MYH9, MYL12A, MYO18A, MYO5A, MYO9A, MYO9B, MYOF, MYSM1, NAB2, NADK, NAF1, NAGK, NAP1L1, NAP1L4, NAV1, NAV3, NBN, NBR1, NCAPG, NCBP1, NCK1, NCOA7, NCOR2, NDRG1, NDRG2, NEDD4L, NEFL, NEK1, NELFA, NELFB, NELFE, NES, NF1, NF2, NFATC2, NFIC, NFIX, NFRKB, NIBAN1, NIBAN2, NIPBL, NKAP, NMT1, NOL4L, NOLC1, NONO, NOP58, NPAT, NPM1, NR3C1, NRBP1, NSF, NSFL1C, NSL1, NSRP1, NSUN2, NUCKS1, NUCLEOLIN, NUFIP2, NUMA1, NUP107, NUP205, NUP98, OARD1, OCIAD1, OGA, OGFR, OSBP, OSBPL3, OSTF1, OSTM1, OTUD4, OTUD7B, OXR1, PA2G4, PABIR2, PAGR1, PAICS, PAK2, PAK4, PALM2AKAP2, PAM, PAN3, PANK2, PARD3B, PARN, PAXX, PCBP1, PCDH1, PCM1, PCNP, PCYT1A, PDCD4, PDE1C, PDHA1, PDIA6, PDLIM4, PDPK1, PDS5B, PDZRN3, PEA15, PEBP1, PEX1, PGRMC1, PGRMC2, PHACTR4, PHF14, PHF2, PHF3, PHF8, PHIP, PHLDB1, PHLDB2, PHRF1, PI4K2A, PIEZO1, PIK3C3, PIKFYVE, PITPNM2, PJA2, PKM, PKN1, PKP2, PKP4, PLCB3, PLEC, PLEKHA2, PLEKHA4, PLEKHG1, PLIN3, PML, PNKP, PNN, PNPLA2, POLDIP2, POLR2A, PPAN, PPFIA1, PPFIBP1, PPHLN1, PPP1R12A, PPP1R18, PPP1R7, PPP1R9B, PPP2R5D, PPP4R3A, PPP6R2, PPP6R3, PRAG1, PRKAB1, PRKAR2A, PRKCA, PRKD1, PRKD3, PRP4K, PRPF3, PRPF38A, PRPF40A, PRPSAP2, PRR12, PRRC2A, PRRC2B, PRRC2C, PSEN2, PSIP1, PTK2, PTMA, PTMS, PTPN12, PTPN14, PUM2, PURB, PWP1, PXN, RAB34, RABEP1, RABL6, RAD23B, RAD50, RAI1, RAI14, RALBP1, RALGAPA1, RALGAPA2, RALGPS2, RALY, RANBP1, RANBP10, RANBP2, RANBP3, RAPH1, RAVER1, RBM10, RBM15B, RBM23, RBM25, RBM39, RBM6, RCAN3, RCN1, RCN2, REEP4, RELCH, REM1, REPIN1, REPS1, REPS2, RETREG2, RETREG3, RFC1, RGPD1, RIC8A, RIPK2, RNF213, RNF31, ROCK1, RPL23A, RPL30, RPLP0, RPLP2, RPRD1A, RPRD2, RPS17, RPS27, RPS27A, RPS3A, RPS6, RPS6KA1, RPS6KA3, RPS8, RPTOR, RRAS2, RRBP1, RRM2, RRP1B, RSF1, RSL1D1, RSRC2, RTN3, RTN4, SACK1H, SAFB2, SAMD4A, SAMHD1, SART3, SASH1, SBNO1, SCAF1, SCAF11, SCAMP1, SCAMP3, SCAMP4, SCARF2, SCRIB, SDCBP, SDF4, SEC16A, SEC22B, SEC61B, SENP3, SERBP1, SERPINH1, SETX, SF1, SF3B1, SF3B2, SH3KBP1, SH3PXD2A, SHROOM2, SHTN1, SIN3A, SIPA1, SIPA1L1, SIPA1L2, SIPA1L3, SLC12A4, SLC23A2, SLC4A1AP, SLC6A15, SLC7A11, SLC7A5, SLC7A6OS, SLC9A1, SLTM, SMARCA4, SMARCA5, SMARCC1, SMARCC2, SMC3, SMC4, SMC5, SMG9, SMN1, SND1, SNIP1, SNRNP27, SNRNP70, SNTB1, SNTB2, SNX1, SNX14, SNX5, SON, SORBS1, SORBS2, SORBS3, SORT1, SOS1, SOX6, SP100, SP3, SPATS2L, SPRED1, SPRED2, SPTBN1, SRFBP1, SRGAP2, SRPK2, SRPRA, SRRM1, SRRM2, SRRT, SRSF6, SRSF7, SRSF9, SSX2IP, ST13, STARD13, STAT3, STIM1, STIM2, STK10, STK24, STMN3, STOML2, STRA6, STRIP1, STUB1, STX6, STX7, STXBP1, STYX, SUB1, SUDS3, SUGP2, SVIL, SYNE2, SYNM, SYNPO, SYNPO2, SYNRG, SYPL1, TACC2, TAF12, TAF7, TAGLN2, TALDO1, TAOK1, TAOK3, TBC1D10B, TBC1D15, TBC1D4, TBC1D5, TBC1D9B, TBX2, TCEA1, TCEAL4, TCF25, TERF2IP, TFIP11, TFPI2, TGOLN2, TGS1, THRAP3, TIAM1, TJAP1, TJP1, TJP2, TK1, TKT, TLE3, TLE4, TLN1, TMCC1, TMEM230, TMEM87A, TMOD3, TMPO, TMSB4X, TMX4, TNIK, TNRC6A, TNRC6B, TNS2, TNS3, TOE1, TOMM20, TOMM22, TOP2A, TOP2B, TOR1AIP1, TP53BP1, TP53BP2, TPD52L2, TPR, TRA2A, TRAFD1, TRAPPC8, TRAPPC9, TRIM2, TRIM22, TRIM28, TRIM56, TRPS1, TRPT1, TSC22D2, TTC28, TUBA1B, TWF1, TXLNA, UBA1, UBA6, UBAP2L, UBE3A, UBE4B, UBN1, UBN2, UBR5, UCKL1, UFD1, UGP2, UPF2, UPP1, URI1, USP10, USP32, USP39, USP47, USP8, UTP14A, VAMP2, VAMP5, VAPB, VCL, VCP, VCY, VDAC1, VDAC2, VIM, VPS13D, VPS26B, VSIR, WAPL, WARS1, WASHC2C, WBP11, WDR44, WDR70, WIPF1, WNK1, XRCC6, XRN2, YAP1, YBX1, YIF1A, YRDC, YTHDC1, YWHAE, YWHAZ, ZBTB21, ZBTB7A, ZC3H13, ZC3H18, ZC3H4, ZC3H6, ZC3HAV1, ZC3HC1, ZCCHC17, ZDHHC20, ZFR, ZFYVE16, ZFYVE19, ZMYM3, ZMYM4, ZNF318, ZNF446, ZNF592, ZNF609, ZNF639, ZNF768, ZRANB2, ZYX
